Paper: PMC10196692
Source: Rummagene, which extracts columns of genes from supplementary tables. Genes are given as human symbols even where the study used another organism, and not in the table's order.

Column: Table4.XLSX-Sheet1-Gene_sets_used_in_this_study
Caption: Click here for additional data file
Genes (83): ANG AREG AXL BMP2 BMP6 CCL1 CCL13 CCL2 CCL20 CCL25 CCL26 CCL3 CCL7 CD55 CD9 CSF1 CSF2 CSF2RB CSF3 CXCL1 CXCL11 CXCL12 CXCL2 CXCL3 CXCL5 CXCL6 CXCL8 EREG ETS2 FAS FGF2 FGF7 GDF15 GEM GMFG HGF ICAM1 ICAM3 IGF1 IGF2R IGFBP1 IGFBP2 IGFBP6 IL13 IL15 IL1A IL1B IL6 IL6ST IL7 INHA INHBA IQGAP1 ITGA2 ITPKA JUN MIF MMP1 MMP10 MMP12 MMP13 MMP14 MMP2 MMP3 MMP7 MMP9 NGF PIGF PLAUR PTGES RPS6KA5 SERPINB2 SERPINE1 TGFB1 TIMP1 TIMP2 TNFRSF10C TNFRSF11B TNFRSF1A TNFRSF1B VEGFA VEGFC WNT2

Column: Table4.XLSX-Sheet1-Unnamed_1
Caption: Click here for additional data file
Genes (49): APOH C1QBP C4BPB CD36 CD40LG CPB2 F10 F12 F13A1 F13B F2 F2R F2RL1 F2RL2 F2RL3 F3 F5 F7 F8 F9 FGA FGB FGG GGCX GNA12 GP1BA GP1BB GP5 GP9 HNF4A ICAM1 ITGA2 ITGB3 KLKB1 KNG1 LMAN1 MMRN1 PABPC4 PARD3 PF4 SELE SELP SERPINB2 SERPINC1 SERPINE1 SERPING1 TBXAS1 VCAM1 VWF

Column: Table4.XLSX-Sheet1-Unnamed_2
Caption: Click here for additional data file
Genes (462): A2M ABCB1 ABCB4 ACKR1 ACKR2 ACP5 ACSL3 ACSL4 ACSL6 ADA ADA2 ADAR ADCYAP1 ADIPOQ ADIPOR1 ADIPOR2 ADM ADORA1 ADRB3 AGER AGT AGTR1 AHR AHSG AIF1 AKT1 ALOX5 ALOX5AP ALPL ANG ANGPT1 ANGPT2 ANXA1 APCS APLN APOA1 APOA4 APOA5 APOD APOM APP AQP3 AQP4 AQP7 AQP8 ASIC1 ASIC2 ASIC3 ATP7B BDKRB1 BDKRB2 BDNF BIN1 BIRC5 BMP4 BPI BSG BST1 C1QBP C3 C3AR1 C4A C4B C5 C5AR1 CACNA1C CALCA CAMK2A CAMP CASP1 CAT CCK CCL1 CCL11 CCL13 CCL18 CCL19 CCL2 CCL20 CCL21 CCL26 CCL3 CCL4 CCL5 CCR5 CCR6 CCR7 CCR8 CD163 CD200 CD200R1 CD28 CD38 CD3E CD40 CD40LG CD44 CD47 CD48 CD68 CD83 CD99 CDH1 CDK5 CDKN1A CEACAM1 CFTR CHI3L1 CHRNA4 CHRNB2 CLEC12A CLN6 CLU CNR1 CNR2 CNTF COL2A1 CPB2 CRH CRHR2 CRP CRYAB CSF1 CSF2 CST3 CTNNB1 CTSB CTSG CX3CL1 CX3CR1 CXCL1 CXCL10 CXCL11 CXCL12 CXCL14 CXCL16 CXCL2 CXCL6 CXCL8 CXCR2 CXCR3 CYP19A1 CYP1A1 CYP2C19 CYP7B1 DAP3 DDT DEFA1 DEFA3 DEFB4A DLL4 DMBT1 DSG2 DUSP10 EDN1 EFNB1 EGF EGFR EGR1 EHF EIF4EBP1 ELANE ELF3 ENPP7 EOLA1 EPO F11 F11R F2 F2R F2RL1 F3 F7 FAS FASLG FCAR FCGR1A FCGR2A FCGR3A FGF1 FGF2 FGF7 FGG FKBP4 FLT1 FLT3LG FN1 FOXP3 FPR2 GAL GALNS GAST GATA3 GCH1 GH1 GHRL GRN GTF2A1 GZMA HAMP HGF HIF1A HMGB1 HMOX1 HP HRH1 HSP90AA1 HSPA4 HSPD1 ICAM1 IDO1 IFNG IFNL3 IGF1 IL10 IL12A IL12B IL13 IL15 IL17A IL17RA IL18 IL1A IL1B IL1RAP IL1RN IL20 IL22 IL23A IL25 IL27 IL32 IL33 IL36A IL4R IL6 IRF1 IRF7 ITGA1 ITGAL ITIH2 JAK2 KCNK2 KCNK3 KCNK9 KLF2 KLK1 KNG1 KYNU LACRT LCN2 LEP LIAS LIF LILRB1 LIMK1 LTB4R LTF MADCAM1 MAPK14 MASP2 MAZ MBL2 MEFV MIF MME MMP1 MMP10 MMP2 MMP3 MMP9 MPO MT2A MTOR MUC1 MUC2 MVK MYD88 NAMPT NAT1 NCAM1 NCOA6 NFE2L2 NFKB1 NGF NLRP10 NLRP3 NOD1 NOD2 NOS2 NOS3 NPFF NPPB NPPC NPY5R NR1H4 NR3C1 NR3C2 NRG1 NTF3 NTF4 NTN1 NTRK2 OPRM1 OXT PADI1 PARP1 PCSK1 PCSK2 PDE5A PDGFA PDGFB PDGFRB PDPN PECAM1 PF4 PGF PGR PHB1 PIGF PIK3CG PLA2G4A PLA2G4D PLA2G6 PLAA PLAT PLAU PLAUR PLCB3 PLP1 POMC PON1 PPARA PPARG PRDX5 PRKAA1 PRKCD PROC PROCR PRSS3 PRTN3 PTEN PTGDR2 PTGER4 PTGES PTGS2 PTN PTPN1 PTX3 PYDC1 RASL11B RELA RET RETN RORC S100A12 S100A7 S100A8 S100A9 S100B SAA1 SCGB1A1 SCUBE1 SCUBE2 SDC1 SELE SELENOS SELP SELPLG SERPINA1 SERPINA3 SERPINB3 SERPINB4 SERPINC1 SERPINE1 SERPINF1 SERPING1 SETD7 SFTPD SH2B3 SIRT1 SLC15A1 SLC22A5 SLC28A2 SLC28A3 SMAD3 SMAD7 SOCS1 SOCS3 SOD1 SPINK1 SPP1 SPRR1B STAT3 STC1 STS SULT2B1 TAC1 TACR1 TACR3 TBX21 TF TFAM TFPI2 TFRC TGFA TGFB1 TGM2 THBD THBS1 TIMP1 TIMP4 TLR2 TLR3 TLR4 TLR6 TLR7 TLR9 TMSB4X TNF TNFAIP3 TNFAIP6 TNFRSF11B TNFRSF12A TNFRSF13B TNFRSF13C TNFRSF17 TNFRSF18 TNFRSF1A TNFRSF9 TNFSF10 TNFSF12 TNFSF13 TNFSF13B TNFSF14 TNFSF15 TNFSF18 TP53 TP73 TPSAB1 TREM1 TREML2 TREX1 TRPA1 TRPV1 TSC2 TSLP TXNIP TYROBP UCN UCN3 VCAM1 VEGFA VEGFB VEGFC VIP VTN VWF WDR1 YWHAG YWHAH ZFP36
